Paper: PMC4176520
Source: Rummagene, which extracts columns of genes from supplementary tables. Genes are given as human symbols even where the study used another organism, and not in the table's order.

Column: v1.xml-Table_1-Gene
Genes (21): CCL17, CCL21, CCL3, CCL4, CCL5, CCR4, CCR5, CD4, CD8A, CXCL10, CXCL9, IL15, JUN, LTB, MAP2K6, MAPK8, MAPKAPK5, MYC, STAT1, TLR5, TRAF2

Column: v1.xml-Table_2-Gene
Genes (16): CCL2, CCL3, CCL4, CCL5, CD8A, CXCL10, CXCL9, MAP2K4, MAPK8, MEF2D, PLCB1, RAF1, STAT1, TLR7, TLR8, TRAF2

Column: v1.xml-Table_3-Gene
Genes (24): CCL22, CCR2, CCR7, CD40, CD40LG, CREB1, DAXX, GRB2, HLA-DRA, HLA-DRB1, IL23A, IL6R, LTA, MAP3K1, MAP3K5, MAP3K7, MEF2A, MEF2C, NFE2L2, NFKB1, NR3C1, PTK2, TLR6, TRADD

Column: v1.xml-Table_4-Gene
Genes (10): CCL2, CD40, CD40LG, CD68, DAXX, GRB2, HLA-DRB1, MAP3K5, TGFB2, TLR3

Column: v1.xml-Table_6-Gene
Genes (10): ATF2, CCR1, CD44, MAP2K6, MAPK8, MEF2A, MEF2C, NR3C1, PRKCB, TLR2
